Paper: PMC9922557
Source: Rummagene, which extracts columns of genes from supplementary tables. Genes are given as human symbols even where the study used another organism, and not in the table's order.

Column: CMMI2023-6457152.nxml--Genes_mapped
Caption: the hub miRNAs, including BCL2, CBFA2T3, PPM1L, ARHGAP44, PRKACB, TPD52L2, VIM, WNK4, and CD34 (**Table 3**)  The hub DEMs and DEGs in CRA and CRCBCL2CBFA2T3PPM1LARHGAP44PRKACBTPD52L2VIMWNK4CD34
Genes (5): FGFR2, VIM, PRKACB, BCL2, ASRGL1

Column: CMMI2023-6457152.nxml--Targeted_genes
Caption: the hub miRNAs, including BCL2, CBFA2T3, PPM1L, ARHGAP44, PRKACB, TPD52L2, VIM, WNK4, and CD34 (**Table 3**)  The hub DEMs and DEGs in CRA and CRCBCL2CBFA2T3PPM1LARHGAP44PRKACBTPD52L2VIMWNK4CD34
Genes (9): PRKACB, BCL2, CD34, PPM1L, WNK4, TPD52L2, CBFA2T3, ARHGAP44, VIM
